Paper: PMC5014955
Gene lists read by software from the paper's tables and supplementary files (Rummagene). Names were converted to human gene symbols, whatever the organism studied; row order is not kept.

Column: SCI2016-1375031.nxml--Gene
Caption: SYBR Premix Ex Taq II kit (Takara, Otsu). The PCR primers are listed in **Table 2**  Primers used for quantitative real-time polymerase chain reactionARRB1BDNFFGFR2PDGFRATGFBR1CXCL12IL6BBC3CASP9
Genes (9): ARRB1 BBC3 BDNF CASP9 CXCL12 FGFR2 IL6 PDGFRA TGFBR1
